Paper: PMC11258037
Gene lists read by software from the paper's tables and supplementary files (Rummagene). Names were converted to human gene symbols, whatever the organism studied; row order is not kept.

Column: Data_Sheet_1.docx-2-Name
Genes (12): SLC6A19, APOB, SLC1A5, SLC1A1, SLC15A1, APOA1, NPC1L1, FABP2, APOA4, SLC27A4, SLC1A3, CD36
